Paper: PMC13572366
Gene lists read by software from the paper's tables and supplementary files (Rummagene). Names were converted to human gene symbols, whatever the organism studied; row order is not kept.

Column: 41398_2026_4213_MOESM1_ESM.pdf-0-PSMC5
Genes (5): CSH1, CYB561, FTSJ3, GH1, KCNH6

Column: 41398_2026_4213_MOESM1_ESM.pdf-1-NSF
Genes (11): ARHGAP27, ARL17B, FMNL1, KANSL1, LRRC37A, LRRC37A2, MAPT, PSMC5, SMARCD2, STRADA, TANC2

Column: 41398_2026_4213_MOESM2_ESM.xlsx-S2a-Unnamed_1
Genes (131): ABCB1, ADAM10, AGO1, AKAP6, AKT3, AMBRA1, ANKRD11, AP3B2, AP3D1, ATP2A2, ATXN7, BABAM2, BBX, BCL11B, BNIP3L, BRINP2, CACNA1I, CACNA2D2, CACNB2, CALN1, CHRNB4, CNTN4, CSMD1, CUL3, CYP7B1, DCC, DGKI, DLX1, DNAJA3, DPYD, DRD2, EFNA5, EMB, ENOX1, EPN2, ESAM, EYS, FAM120A, FANCI, FOXO3, FRMD5, FURIN, GABBR2, GALNT17, GMEB1, GRAMD1B, GRIN2A, GRM1, GRM3, HCN1, HIVEP1, HSPA9, IGSF9B, IMMP2L, ITIH1, KANSL1, KCNB1, KCNG2, KIAA1549, KLF10, KLF6, KLHL2, KLHL20, LETM2, LPCAT4, LPP, LRRC4B, MAD1L1, MAN2A1, MARK2, MAU2, MGAT5, MMP16, MPHOSPH9, MSI2, MYO19, NEBL, NEGR1, NEK1, NGEF, NWD2, NXPH1, OPCML, PCDHA1, PCGF3, PDE4B, PDE4D, PLCH2, PLCL2, PPP1R13B, PPP1R16B, PRKD1, PTPRD, PTPRF, QPCT, RALGPS1, RBM26, RERE, RGS6, RIMS1, SCRIB, SFXN5, SGCD, SIKE1, SLC4A10, SMG6, SMPD3, SNAP91, SORCS3, SP4, SRPK2, STAG1, SYNGAP1, TAOK2, TBC1D15, TCF4, TMTC1, TRANK1, TRPC4, TSNARE1, TSPAN16, VRK2, WBP1L, WSCD2, YWHAE, ZAN, ZEB2, ZNF804A, ZNF823, ZSCAN2, ZSWIM6

Column: 41398_2026_4213_MOESM2_ESM.xlsx-S2b-Unnamed_1
Genes (12): ADARB1, ASTN2, CAMTA1, ERBB4, GABBR1, LRFN5, MAD1L1, MEPE, NBAS, NEGR1, PGBD1, TMEM106B

Column: 41398_2026_4213_MOESM2_ESM.xlsx-S2c-Unnamed_1
Genes (32): ABCA7, ACE, ADAMTS4, ANK3, APH1B, APP, BIN1, CASS4, CD2AP, CLU, CR1, CTSB, DOC2A, FERMT2, GRN, ICA1L, INPP5D, JAZF1, MS4A6A, PRSS36, RAPSN, RASGEF1C, REXO1, RHOH, SLC24A4, SORL1, SPATC1, TMEM106B, TOMM40, TREML2, TSPAN14, WNT3

Column: 41398_2026_4213_MOESM2_ESM.xlsx-S3a-Unnamed_1
Genes (140): ADAM10, ADGRV1, AGO1, AIG1, AKAP6, AKT3, AMBRA1, ASIC1, BBX, BCL11B, BCL2L12, BRINP2, CACNA1C, CACNA1I, CACNB2, CALN1, CAMKK2, CARMIL1, CDH13, CHRNB4, CNOT1, CNTN4, CPEB1, CRTC2, CSMD1, CUL3, CYP7B1, DCC, DGKI, DLGAP2, DNAJA3, DPYD, DRD2, EMB, EMX1, EPN2, EXOC4, EYS, FAM120A, FANCA, FANCI, FES, FOXO3, FRMD5, FUT9, GABBR2, GABRB1, GALNT2, GMEB1, GRAMD1B, GRIN2A, GRM3, H4C8, HCN1, HSPA9, IGSF9B, IMMP2L, INPP4B, ITIH1, KCNB1, KIF21B, KLF10, KLHL2, LETM2, LIN28B, LRP1, MAD1L1, MAN2A1, MAU2, MED27, METAP1D, MGAT5, MLXIP, MMP16, MSANTD2, MSI2, MYT1L, NALCN, NEBL, NEGR1, NEK1, NGEF, NXPH1, OLA1, OPCML, PCCB, PCDHA1, PDE4B, PITPNM2, PLCH2, PLCL1, PLK2, PPP1R13B, PPP1R16B, PPP4C, PRKD1, PRKD3, PSD3, PTPRD, PTPRF, RALGPS1, RBM26, RELA, RERE, RGS6, RIMS1, SAMD3, SGCD, SLC39A8, SLC4A10, SMPD3, SNAP91, SNX19, SORCS3, SP4, SP7, SPHKAP, SRPK2, SRR, SYNGAP1, TACC2, TBC1D15, TBC1D5, TCF20, TCF4, TLE4, TRANK1, TRPC4, TRPV4, TSNARE1, TSPAN16, TTYH3, UFM1, VPS29, VPS45, VRK2, ZEB2, ZNF804A, ZNF823, ZSCAN2

Column: 41398_2026_4213_MOESM2_ESM.xlsx-S3c-Unnamed_1
Genes (36): ABCA7, ACE, ADAM10, ANK3, APH1B, APP, BIN1, CASS4, CD2AP, CLU, CR1, CTSB, DEDD, DOC2A, EIF2B5, FBXO33, INPP5D, KANSL1, MME, MS4A6A, NECTIN2, PLCG2, PRDM7, PRSS36, RAPSN, RASGEF1C, REXO1, SHARPIN, SLC24A4, SNX31, SORL1, TMEM106B, TPCN1, TRANK1, TREM1, TSPAN14

Column: 41398_2026_4213_MOESM2_ESM.xlsx-S8-Unnamed_1
Genes (34): ACE, ARHGAP27, ARL17A, ARL17B, CCDC47, CD79B, CRHR1, CSH1, CSH2, CSHL1, CYB561, DCAF7, DDX42, FMNL1, FTSJ3, GH1, GH2, KANSL1, KCNH6, LIMD2, LRRC37A, LRRC37A2, MAP3K3, MAPT, NSF, PLEKHM1, PSMC5, SMARCD2, SPPL2C, STH, STRADA, TACO1, TANC2, WNT3
